Source: Rummagene, which extracts columns of genes from supplementary tables. Genes are given as human symbols even where the study used another organism, and not in the table's order.

Genes (48): AP1B1 AP4S1 APEX1 ARCN1 ARNT ASB1 ATM BOD1 CBL CCT2 CDKN2A CEP19 CEP43 EIF4A2 FBXW11 FOXO3 GIGYF2 GRB7 HAVCR2 HDAC2 HDLBP HECTD1 HNRNPH1 LCP2 MAPK9 NEK8 NFRKB NOP16 NUCLEOLIN PDCD1 PDLIM7 PDS5B PHLDB1 PPARG PTEN RACK1 RB1 RFC4 RGS14 RNF168 RPS6KA2 SLC22A3 SP100 SUPT16H TCP1 TENM2 TRAF3 TRAF4
Column: MOL2-11-1459-s003.xlsx-BLCA-Unnamed_3
Caption: are shown in Fig. 2A, and drivers for each cancer are listed in Table **S3**  Table S3. Drivers in each cancer  Click here for additional data file

Genes (254): ABL1 ACTN1 ACVR2A AGAP1 AHSA1 AKT3 ALDH6A1 AMPD2 APPL1 ARHGEF3 ARRDC1 ATM ATP6V1D ATRIP BCL7A BID BRAT1 BRCA1 BRD1 BRD3 CACNA2D2 CAPZA1 CASP3 CASP9 CCDC183 CCND1 CCNT2 CD3D CD3E CD3G CDC7 CDKN2A CDKN2AIP CELSR1 CENPO CEP164 CFAP97 CISH CIT CLIP1 COPS8 CPSF6 CSF1 CSNK2A1 CTBP1 CUL4A CWC27 CXCR4 D2HGDH DCAF1 DDOST DDX51 DECR1 DIABLO DIMT1 DIXDC1 DOCK9 EFTUD2 EHD1 EIF2S1 EIF3B ENTR1 EPHA2 ERBB2 ERBIN ERC1 ERLIN2 EXO1 FAN1 FANCA FARP2 FBH1 FBXW5 FMNL2 FOS FOSL1 FOXA1 FOXP1 FXYD6 GCLM GDI2 GEN1 GNAI2 GNB4 GNL3 GREB1 GTF2E2 GTSE1 HADHA HDAC4 HDAC5 HERC2 HEXIM1 HNRNPU HP1BP3 HRAS IHO1 IKBKB IL17RA IL6ST IMPDH2 IRF2 IRS2 JDP2 KAT5 KAT6A KDM2B KDM5A KIF2A KIF3C KMT2A KMT2C MAD1L1 MAP3K1 MAP3K14 MAPK11 MAPKAPK3 MBD3 MCF2L MCM6 MDN1 ME1 MED13L MED27 MED6 MEN1 MIDEAS MITF MLH3 MRM2 MRTO4 MUS81 MYC NAA25 NBN NCAPH2 NCKAP5 NCOA1 NCOR2 NEK9 NUMB NUP214 OSR1 PBRM1 PCBP4 PCCA PCGF3 PCSK7 PDGFA PER2 PIK3R1 PINK1 PKN2 PNRC1 POLA2 POLR2D PPARA PPP2CB PPP2R1B PPP5C PRKAB1 PRKAR2A PRKCD PSPC1 PTEN PTPN11 PTPN22 PTPRG PWWP2B PXN RAB35 RABL6 RAD52 RAN RANBP9 RAPGEF1 RASAL1 RB1 RBM17 RCBTB2 RCC2 RDX RELA REXO2 REXO4 RFC5 RHOA RIC8A RIF1 RIPK2 ROCK2 RPAP2 RPL13 RPL5 RUNX1T1 RXRA SCRIB SCYL1 SETX SIK2 SIPA1L1 SLC25A24 SLC9D1 SMN1 SNW1 SPEN SREK1 SRSF5 SRSF9 STAM2 SYNCRIP SYVN1 TAGLN TARS2 TBC1D7 TBL1XR1 TBX3 TCF25 TCF3 TFDP1 THOC7 TJP1 TLR3 TMEM67 TMF1 TOMM20 TRAF2 TRIM33 TSC1 TTC12 TUBB2A TUBD1 TUBGCP2 TUBGCP6 UBA3 UBC UBTF USP4 VAV2 VPS26B WDR5 WDR6 WDR82 WNK1 WNT2B YLPM1 ZBED4 ZBTB16 ZFYVE1 ZMAT3 ZMYM2 ZNF326 ZNHIT2 ZW10
Column: MOL2-11-1459-s003.xlsx-BRCA-Unnamed_3
Caption: are shown in Fig. 2A, and drivers for each cancer are listed in Table **S3**  Table S3. Drivers in each cancer  Click here for additional data file

Genes (22): AKAP11 FGF9 FHIT FOXO1 FYRD1 GOLGA5 HDAC4 ITM2B NOSIP NUCLEOLIN OIP5 ONECUT1 PDCD6 PPP1R13B RPL13A RPL18 RPS11 RPS6KA5 SUMO2 TRIP11 UBASH3B UNK
Column: MOL2-11-1459-s003.xlsx-CESC-Unnamed_3
Caption: are shown in Fig. 2A, and drivers for each cancer are listed in Table **S3**  Table S3. Drivers in each cancer  Click here for additional data file

Genes (59): APC AQR ARID1A ASAH1 ATAD1 AVEN B2M BCL2L1 BMF BUB3 CAPN7 CASP7 CCAR2 CCDC186 CDC5L CEBPA CHRFAM7A CHUK DCLRE1A ERLIN1 FBRS GPATCH1 GRB7 HELZ HERC2 HNF4A KAT6A MFAP1 MYC NAT2 NDUFAF1 OIP5 PDLIM2 POU5F1B PPP3CC PRKCA RAD51 RASGRP1 RPS6KA1 RSPH9 SFN SFXN3 SH2D4A SHANK3 SLC29A1 SMAD3 SMAD4 SMC3 SORBS3 TGIF1 TNFRSF10B TNFRSF10C TPX2 TTBK2 TUBGCP4 UBE3A UFSP2 VPS39 WDR11
Column: MOL2-11-1459-s003.xlsx-COAD-Unnamed_3
Caption: are shown in Fig. 2A, and drivers for each cancer are listed in Table **S3**  Table S3. Drivers in each cancer  Click here for additional data file

Genes (5): CD151 CDKN2A DEAF1 POLR2L RASSF7
Column: MOL2-11-1459-s003.xlsx-GBM-Unnamed_3
Caption: are shown in Fig. 2A, and drivers for each cancer are listed in Table **S3**  Table S3. Drivers in each cancer  Click here for additional data file

Genes (72): ACAP3 AGAP1 AGRN AP1S3 ARHGAP45 ARID1A ATAD3A ATAD3B CBL CD2 CDKN2A CEP164 CTDP1 CUL3 DVL1 EED ENO1 ERMP1 GPALPP1 GRB7 H2AX HMGN2 HNRNPAB HRAS KMT2A LATS2 LIFR MAD2L2 MCCC1 MED4 MTOR NFATC1 NOC2L NOL9 NOTCH1 NOTCH2 NRAS NUDC PARK7 PER3 PHLDB1 PICALM PIK3CD PNRC2 POU2AF1 POU5F1B PPP2R1B PRDM2 PRKCZ PTMA PTPRG PTS RARG RB1 RCAN3 RPL11 RPL22 RPS25 SDF2L1 SOX2 SQOR SSU72 TFCP2 UBR4 USP2 WDTC1 XRCC2 ZBTB17 ZBTB48 ZC3H13 ZMYM2 ZW10
Column: MOL2-11-1459-s003.xlsx-HNSC-Unnamed_3
Caption: are shown in Fig. 2A, and drivers for each cancer are listed in Table **S3**  Table S3. Drivers in each cancer  Click here for additional data file

Genes (112): ANGEL2 ARID1B ARPC4 ATG3 ATP13A2 BAP1 BRK1 BRPF1 CAMK2N1 CANX CCNL2 CDC42 CDK11A CDKN2B CEP170 CEP43 CLSPN CPAP DDOST DNAJC11 DVL1 EEF1D ERRFI1 FANCD2 FBXO6 FBXW11 FER FLNB FLT1 FOXH1 GLT8D1 GNA11 GSK3B HDAC1 HNRNPAB ITIH3 ITPR1 KDM1A KLHL20 LATS2 LUZP1 MAP3K6 MAPK9 MED30 MNMIP1 MRTO4 MYC MYH15 NEFL NHSL1 NOC2L NOL9 NOP16 NPHP4 NPM1 NR0B2 NR2C2 NUP210 NUP58 PARK7 PARP1 PER2 PIK3CA PIK3CD PPARG PRKCZ PTK2 PUF60 PYGO2 RAD18 RAD21 RAF1 RARS1 RASA1 RCC2 RGCC RHPN1 RNF2 RPL11 RPL26L1 RRM2B RUNX3 SATB1 SCRIB SEC13 SFPQ SHPRH SKI SKIC3 SMAD9 SPEN SQSTM1 SRGAP3 SRRM1 SRSF4 TAB2 TARDBP TBP THRAP3 TLX3 TRAPPC3 TRNT1 UBR5 VHL YWHAZ ZBTB2 ZBTB48 ZC3H13 ZDHHC18 ZFP62 ZMYM2 ZMYM4
Column: MOL2-11-1459-s003.xlsx-KIRC-Unnamed_3
Caption: are shown in Fig. 2A, and drivers for each cancer are listed in Table **S3**  Table S3. Drivers in each cancer  Click here for additional data file

Genes (25): AFDN ARID1A CASZ1 CDC42 CHD8 CTNNB1 GNB1 HP1BP3 KIF1B MET MRTO4 PDIA3 PRKCZ PRMT5 RPL13 RPL22 SRRM1 TAB2 TES TFEC TJP1 TSSK4 UBXN10 YTHDF2 ZBTB48
Column: MOL2-11-1459-s003.xlsx-KIRP-Unnamed_3
Caption: are shown in Fig. 2A, and drivers for each cancer are listed in Table **S3**  Table S3. Drivers in each cancer  Click here for additional data file

Genes (87): ABRAXAS2 AHSA1 ALDH6A1 ALKBH1 ARID2 ATP6V1D AURKC BCCIP BTBD7 BUB3 CACNA2D2 CDKN2A CDKN2B CDKN2C CTBP2 DEAF1 DENND6B DPF3 EGFR EIF2S1 EIF3A EPN1 EPS8L2 ERRFI1 ESR2 FAM53B FAM91A1 FBXW5 GP6 GPATCH2L HRAS HSPBP1 IDI2 IL11 JDP2 KHDRBS3 KIF9 KIR3DL2 KNDC1 LILRA1 LILRB1 LILRB2 LZTFL1 MAML1 MAP3K9 MED6 MKI67 MYC NFAM1 NPM1 NSMCE2 PAK2 PARK7 PASK POU5F1B PPARA PRPF31 PSTK RACK1 RAD21 RARS1 RB1 RGS6 RPL28 RPS9 SAP30BP SETD2 SMARCC1 SMC1B SNW1 SREBF2 STK25 TACC2 TALDO1 TIAL1 TMED8 TNNT1 TRIB1 TRIP11 TTC1 TUBGCP2 U2AF2 UNK ZFP36L1 ZMYND11 ZNF35 ZSCAN5A
Column: MOL2-11-1459-s003.xlsx-LGG-Unnamed_3
Caption: are shown in Fig. 2A, and drivers for each cancer are listed in Table **S3**  Table S3. Drivers in each cancer  Click here for additional data file

Genes (106): AIM2 AKT1 ASAP1 ATG4C ATP1B1 B3GALNT2 BAG5 BCL9 BGLAP CAPZB CBL CD2 CD247 CDKN2A CEBPA COP1 COPA CRK DENND2D DHDDS DHX9 DNAJC5 DNAJC8 EEF2 EIF3H ELL2 EPC2 ERBIN EXO1 FAM91A1 FANCI FBXO32 FCGR3A FSAF1 GLUL GNA11 H2AC18 HAX1 HNRNPD HSPA8 IL10 IL6R ILF2 INTS7 JAK1 KMT2A LCK LIX1L MACF1 MAP3K21 MAPKAPK2 MCL1 MED30 MGMT MYO1C NCOR1 NR5A2 NRAS NSMCE2 PARP1 PDPN PIK3CD PIK3R3 PITHD1 POU5F1B PPP2R1B PRDM2 PRPF8 PYCR2 PYGO2 RAB11FIP2 RAD21 RB1 RBBP5 RPA1 RPA2 RPL19 RPS23 RPS6KA1 RTEL1 SDHC SH3GL1 SHC1 SLAMF1 SLC25A34 SMARCAD1 SMC3 SMYD2 SMYD3 SNRPE SOX8 SPP1 SRRM1 STUB1 TAL1 THOP1 TOMM20 TOR1AIP1 TYW2 TYW3 UBE2I UBE2T UBQLN4 UNC45A VPS13D YTHDF1
Column: MOL2-11-1459-s003.xlsx-LIHC-Unnamed_3
Caption: are shown in Fig. 2A, and drivers for each cancer are listed in Table **S3**  Table S3. Drivers in each cancer  Click here for additional data file

Genes (128): ABRACL ACSL1 AHI1 AKT1 ALAS1 APPL1 ARFGEF3 ARHGEF3 ATRIP AVIL BCLAF1 BICRA BRD1 CAPN7 CCDC174 CCNC CLTB CNDP2 CRK CSF1 CYB561D2 CYFIP1 DALRD3 DCP1A DYM DYNC1H1 EIF4A2 ELP6 EPB41L2 ERBB2 EYA3 FANCD2 FBXL19 FBXO25 FLT3LG FRMD4B FYN GNL3 GRB7 HDAC11 HDAC2 HIC1 HSD17B14 IFNGR1 INF2 IQSEC1 ITPR1 KAT2B LANCL2 LIFR LIMD1 MAP3K5 MAP4 MBP MC4R MED23 MED25 MITF MKI67 MTMR14 MYO1C MYO6 NEDD4L NEK4 NELFA OVCA2 PBRM1 PDE12 PHACTR2 PIAS2 PIK3CD PMAIP1 PPARG PPP1R15A PPP5C PRDM1 PRPF8 PTK6 PTPRE PTPRG PXK RAD1 RASSF1 RBM15B RBM6 RCC1 RCC2 RFLNB RFTN1 RPA1 RPL11 RPL26L1 RPS12 RPS6KA1 RWDD1 SATB1 SERINC1 SETDB1 SFXN1 SH3BP5 SHANK3 SKP2 SMAD2 SMAD4 SMAD7 SMARCC1 SNRK SOX2 SPEN SPSB1 SRCAP STRN4 TASOR TLR3 TNFAIP3 TOP2B TP63 TRIP11 TRPV3 TSR1 TUBGCP6 UBE2E2 ULK1 VEGFC VPS13D XPC YWHAE ZNF197
Column: MOL2-11-1459-s003.xlsx-LUAD-Unnamed_3
Caption: are shown in Fig. 2A, and drivers for each cancer are listed in Table **S3**  Table S3. Drivers in each cancer  Click here for additional data file

Genes (156): AKR1C2 ALYREF AP2A2 APH1A ARHGEF19 ARID1A ARNT ATAD3A ATG7 ATP13A2 BARD1 BIRC5 BRD1 CAPZB CASP9 CCHCR1 CCT2 CD81 CDC42 CDC45 CDK6 CENPS CGN CILK1 CLIC4 CLTCL1 CNKSR1 CREBBP CRKL CSDE1 CTBP1 CTDSP1 CUL3 DGKQ DVL1 EGFR EIF4A3 EIF4E2 ELOA ERRFI1 ESS2 EXOSC10 FAAP100 FAAP20 FASN FBXO9 FLT3LG FN1 FOXP1 FOXP4 GCLC GNB1 GRB2 GRB7 H2AC20 HAUS4 HDAC4 HGS HMGN2 HNRNPA3 HNRNPC HNRNPR HRAS ICMT IRF3 IRF7 KDM1A KRAS LANCL2 LATS2 LIG1 LRRC47 MAD2L2 MAFG MAPK1 MED15 MED20 MTFR1L MTOR NCAPD3 NECAP2 NFATC1 NHERF1 NPLOC4 NUCB1 NUCLEOLIN NUP62 NUP85 NUP98 OSBPL5 P4HB PAPOLG PDCD6 PDE4D PER3 PIAS3 PIK3CD PINK1 PIP5K1A PLEKHG5 PNRC2 PPARA PRKCZ PRPF3 PRPSAP1 PRUNE1 PSMD1 PSMD4 PSPC1 PTBP1 PTEN RANBP1 RAPGEF6 RCC2 RHNO1 RPGRIP1 RPS6KA1 S100A10 SDF4 SETDB1 SF3B4 SIRT7 SKI SLC25A1 SLC25A10 SLC29A1 SLC37A1 SOX2 SOX5 SPEN SRSF10 STK11 STMN1 SUMO2 TARDBP TARS2 TBC1D22B TFAP2A TK1 TMA16 TNFRSF1B TOLLIP TP73 TRAP1 TRIM33 TRIP12 TTF2 UNK USP37 UVSSA VAMP3 VPS52 VRK3 WRAP73 WRNIP1 ZBTB48
Column: MOL2-11-1459-s003.xlsx-LUSC-Unnamed_3
Caption: are shown in Fig. 2A, and drivers for each cancer are listed in Table **S3**  Table S3. Drivers in each cancer  Click here for additional data file

Genes (27): BICRA BRD4 CCNE1 CCT2 CDH3 CMYA5 ECHS1 EGFL7 EMX2 FGF9 HDAC4 ID1 KRAS MAP1B MYC NELFB PDCD2 PER2 PIK3R1 POLR1G PPP5C PTPRG RAPGEF1 RASSF1 RELB SPMIP5 TPX2
Column: MOL2-11-1459-s003.xlsx-OV-Unnamed_3
Caption: are shown in Fig. 2A, and drivers for each cancer are listed in Table **S3**  Table S3. Drivers in each cancer  Click here for additional data file

Genes (45): ACVR2A ADAR AGL AVL9 BANP BCAR3 BIN3 BORA CCAR2 CCNT2 CDKN1B CHD1 CORO1B CRISPLD2 CYBA CYP3A43 DACH1 GPALPP1 HNRNPA2B1 JAK1 KLF5 LMO4 LRCH1 MAP1B MAP1LC3B MTERF1 MYC OSGIN1 PDLIM2 PLAT POLB POU5F1B PTEN RB1 SALL3 SERPINB8 SNAI3 SORBS3 SOS1 SUCLA2 TNFRSF10B TP53 TPT1 TXNL4A ZC3H13
Column: MOL2-11-1459-s003.xlsx-PRAD-Unnamed_3
Caption: are shown in Fig. 2A, and drivers for each cancer are listed in Table **S3**  Table S3. Drivers in each cancer  Click here for additional data file

Genes (23): ALKBH1 ASXL1 ATP6V1D BAG5 BCL2L1 BYSL CCNB2 CDA CWF19L2 DDOST GNA11 GOLGA5 HCK OIP5 POU5F1B PPARA PYGO2 RNF4 RPS6KA1 RPS6KA5 SECISBP2L TRIP11 ZNF410
Column: MOL2-11-1459-s003.xlsx-READ-Unnamed_3
Caption: are shown in Fig. 2A, and drivers for each cancer are listed in Table **S3**  Table S3. Drivers in each cancer  Click here for additional data file

Genes (56): AKT1 ATM ATP5F1D BCL9L CBL CD3E CD3G CDC23 CDK1 CDKN2A CNOT8 COX20 CPSF1 DAZAP2 DGKI EIF3H EP300 ERBB2 FARS2 FASTKD3 FSCN1 GXYLT1 H2AX IL10RA ITK KMT2A LASP1 MAPK8 MED7 NOP16 NPLOC4 NR3C1 NSMCE2 OIP5 PAK1IP1 POU2AF1 PTK2 PUF60 RAD21 RPL8 SHARPIN SLA SPATA2L STAT3 STAT5A SUMO2 TAGLN TCERG1 TFAP2A TRIB1 TXNDC5 UNK XRCC3 ZBTB48 ZFPM1 ZNF572
Column: MOL2-11-1459-s003.xlsx-SKCM-Unnamed_3
Caption: are shown in Fig. 2A, and drivers for each cancer are listed in Table **S3**  Table S3. Drivers in each cancer  Click here for additional data file

Genes (45): ACSL1 APBA3 ARCN1 BRAT1 BRCA2 CBL CCNH CHAF1A CSF1 DAB2 DAPK3 DNAAF5 DYRK1A EIF3B ELL2 FOXK1 GLRX GPATCH1 GRB7 HMGB1 HSP90AA1 LIFR LMNB1 NFIC NR2F1 NSD2 PDS5B PMS2 PRPF3 RASA1 RFC3 RPA3 SAR1B SETDB1 SIRT6 SKP1 SLC12A2 SMAD4 STAP2 SUN1 TCF12 THOP1 TRAF2 TXNL4A VDAC1
Column: MOL2-11-1459-s003.xlsx-STAD-Unnamed_3
Caption: are shown in Fig. 2A, and drivers for each cancer are listed in Table **S3**  Table S3. Drivers in each cancer  Click here for additional data file

Genes (55): ATP6V0A1 BRCA1 BRD3 CCNDBP1 CDC27 CHEK1 CREBBP DAPK3 DEAF1 DGKZ DNAAF5 EFTUD2 ETS1 FGFR3 FYRD1 GEMIN4 HAUS2 HDAC4 HDAC7 HEXIM2 HRAS IDH3G JUP KPNB1 KRAS KRT19 LAMTOR2 LMNA MAP2K2 MAPK11 MAPK12 MBP MYC NF1 NKD2 NPEPPS NUDC PASK PSMC3IP PSMD4 RAD51 RARA RB1 SMARCE1 SOCS6 STAT3 STAT5B TCTN2 TOP2A UVSSA WNK4 XBP1 ZBTB48 ZDHHC18 ZMYM2
Column: MOL2-11-1459-s003.xlsx-UCEC-Unnamed_3
Caption: are shown in Fig. 2A, and drivers for each cancer are listed in Table **S3**  Table S3. Drivers in each cancer  Click here for additional data file

Genes (1014): ABL1 ABRACL ABRAXAS2 ACAP3 ACSL1 ACTN1 ACVR2A ADAR AFDN AGAP1 AGL AGRN AHI1 AHSA1 AIM2 AKAP11 AKR1C2 AKT1 AKT3 ALAS1 ALDH6A1 ALKBH1 ALYREF AMPD2 ANGEL2 AP1B1 AP1S3 AP2A2 AP4S1 APBA3 APC APEX1 APH1A APPL1 AQR ARCN1 ARFGEF3 ARHGAP45 ARHGEF19 ARHGEF3 ARID1A ARID1B ARID2 ARNT ARPC4 ARRDC1 ASAH1 ASAP1 ASB1 ASXL1 ATAD1 ATAD3A ATAD3B ATG3 ATG4C ATG7 ATM ATP13A2 ATP1B1 ATP5F1D ATP6V0A1 ATP6V1D ATRIP AURKC AVEN AVIL AVL9 B2M B3GALNT2 BAG5 BANP BAP1 BARD1 BCAR3 BCCIP BCL2L1 BCL7A BCL9 BCL9L BCLAF1 BGLAP BICRA BID BIN3 BIRC5 BMF BOD1 BORA BRAT1 BRCA1 BRCA2 BRD1 BRD3 BRD4 BRK1 BRPF1 BTBD7 BUB3 BYSL CACNA2D2 CAMK2N1 CANX CAPN7 CAPZA1 CAPZB CASP3 CASP7 CASP9 CASZ1 CBL CCAR2 CCDC174 CCDC183 CCDC186 CCHCR1 CCNB2 CCNC CCND1 CCNDBP1 CCNE1 CCNH CCNL2 CCNT2 CCT2 CD151 CD2 CD247 CD3D CD3E CD3G CD81 CDA CDC23 CDC27 CDC42 CDC45 CDC5L CDC7 CDH3 CDK1 CDK11A CDK6 CDKN1B CDKN2A CDKN2AIP CDKN2B CDKN2C CEBPA CELSR1 CENPO CENPS CEP164 CEP170 CEP19 CEP43 CFAP97 CGN CHAF1A CHD1 CHD8 CHEK1 CHRFAM7A CHUK CILK1 CISH CIT CLIC4 CLIP1 CLSPN CLTB CLTCL1 CMYA5 CNDP2 CNKSR1 CNOT8 COP1 COPA COPS8 CORO1B COX20 CPAP CPSF1 CPSF6 CREBBP CRISPLD2 CRK CRKL CSDE1 CSF1 CSNK2A1 CTBP1 CTBP2 CTDP1 CTDSP1 CTNNB1 CUL3 CUL4A CWC27 CWF19L2 CXCR4 CYB561D2 CYBA CYFIP1 CYP3A43 D2HGDH DAB2 DACH1 DALRD3 DAPK3 DAZAP2 DCAF1 DCLRE1A DCP1A DDOST DDX51 DEAF1 DECR1 DENND2D DENND6B DGKI DGKQ DGKZ DHDDS DHX9 DIABLO DIMT1 DIXDC1 DNAAF5 DNAJC11 DNAJC5 DNAJC8 DOCK9 DPF3 DVL1 DYM DYNC1H1 DYRK1A ECHS1 EED EEF1D EEF2 EFTUD2 EGFL7 EGFR EHD1 EIF2S1 EIF3A EIF3B EIF3H EIF4A2 EIF4A3 EIF4E2 ELL2 ELOA ELP6 EMX2 ENO1 ENTR1 EP300 EPB41L2 EPC2 EPHA2 EPN1 EPS8L2 ERBB2 ERBIN ERC1 ERLIN1 ERLIN2 ERMP1 ERRFI1 ESR2 ETS1 EXO1 EXOSC10 EYA3 FAAP100 FAAP20 FAM53B FAM91A1 FAN1 FANCA FANCD2 FANCI FARP2 FARS2 FASN FASTKD3 FBH1 FBRS FBXL19 FBXO25 FBXO32 FBXO6 FBXO9 FBXW11 FBXW5 FCGR3A FER FGF9 FGFR3 FHIT FLNB FLT1 FLT3LG FMNL2 FN1 FOS FOSL1 FOXA1 FOXH1 FOXK1 FOXO1 FOXO3 FOXP1 FOXP4 FRMD4B FSAF1 FSCN1 FXYD6 FYN FYRD1 GCLC GCLM GDI2 GEMIN4 GEN1 GIGYF2 GLRX GLT8D1 GLUL GNA11 GNAI2 GNB1 GNB4 GNL3 GOLGA5 GP6 GPALPP1 GPATCH1 GPATCH2L GRB2 GRB7 GREB1 GSK3B GTF2E2 GTSE1 GXYLT1 H2AC18 H2AC20 H2AX HADHA HAUS2 HAUS4 HAVCR2 HAX1 HCK HDAC1 HDAC11 HDAC2 HDAC4 HDAC5 HDAC7 HDLBP HECTD1 HELZ HERC2 HEXIM1 HEXIM2 HGS HIC1 HMGB1 HMGN2 HNF4A HNRNPA2B1 HNRNPA3 HNRNPAB HNRNPC HNRNPD HNRNPH1 HNRNPR HNRNPU HP1BP3 HRAS HSD17B14 HSP90AA1 HSPA8 HSPBP1 ICMT ID1 IDH3G IDI2 IFNGR1 IHO1 IKBKB IL10 IL10RA IL11 IL17RA IL6R IL6ST ILF2 IMPDH2 INF2 INTS7 IQSEC1 IRF2 IRF3 IRF7 IRS2 ITIH3 ITK ITM2B ITPR1 JAK1 JDP2 JUP KAT2B KAT5 KAT6A KDM1A KDM2B KDM5A KHDRBS3 KIF1B KIF2A KIF3C KIF9 KIR3DL2 KLF5 KLHL20 KMT2A KMT2C KNDC1 KPNB1 KRAS KRT19 LAMTOR2 LANCL2 LASP1 LATS2 LCK LCP2 LIFR LIG1 LILRA1 LILRB1 LILRB2 LIMD1 LIX1L LMNA LMNB1 LMO4 LRCH1 LRRC47 LUZP1 LZTFL1 MACF1 MAD1L1 MAD2L2 MAFG MAML1 MAP1B MAP1LC3B MAP2K2 MAP3K1 MAP3K14 MAP3K21 MAP3K5 MAP3K6 MAP3K9 MAP4 MAPK1 MAPK11 MAPK12 MAPK8 MAPK9 MAPKAPK2 MAPKAPK3 MBD3 MBP MC4R MCCC1 MCF2L MCL1 MCM6 MDN1 ME1 MED13L MED15 MED20 MED23 MED25 MED27 MED30 MED4 MED6 MED7 MEN1 MET MFAP1 MGMT MIDEAS MITF MKI67 MLH3 MNMIP1 MRM2 MRTO4 MTERF1 MTFR1L MTMR14 MTOR MUS81 MYC MYH15 MYO1C MYO6 NAA25 NAT2 NBN NCAPD3 NCAPH2 NCKAP5 NCOA1 NCOR1 NCOR2 NDUFAF1 NECAP2 NEDD4L NEFL NEK4 NEK8 NEK9 NELFA NELFB NF1 NFAM1 NFATC1 NFIC NFRKB NHERF1 NHSL1 NKD2 NOC2L NOL9 NOP16 NOSIP NOTCH1 NOTCH2 NPEPPS NPHP4 NPLOC4 NPM1 NR0B2 NR2C2 NR2F1 NR3C1 NR5A2 NRAS NSD2 NSMCE2 NUCB1 NUCLEOLIN NUDC NUMB NUP210 NUP214 NUP58 NUP62 NUP85 NUP98 OIP5 ONECUT1 OSBPL5 OSGIN1 OSR1 OVCA2 P4HB PAK1IP1 PAK2 PAPOLG PARK7 PARP1 PASK PBRM1 PCBP4 PCCA PCGF3 PCSK7 PDCD1 PDCD2 PDCD6 PDE12 PDE4D PDGFA PDIA3 PDLIM2 PDLIM7 PDPN PDS5B PER2 PER3 PHACTR2 PHLDB1 PIAS2 PIAS3 PICALM PIK3CA PIK3CD PIK3R1 PIK3R3 PINK1 PIP5K1A PITHD1 PKN2 PLAT PLEKHG5 PMAIP1 PMS2 PNRC1 PNRC2 POLA2 POLB POLR1G POLR2D POLR2L POU2AF1 POU5F1B PPARA PPARG PPP1R13B PPP1R15A PPP2CB PPP2R1B PPP3CC PPP5C PRDM1 PRDM2 PRKAB1 PRKAR2A PRKCA PRKCD PRKCZ PRMT5 PRPF3 PRPF31 PRPF8 PRPSAP1 PRUNE1 PSMC3IP PSMD1 PSMD4 PSPC1 PSTK PTBP1 PTEN PTK2 PTK6 PTMA PTPN11 PTPN22 PTPRE PTPRG PTS PUF60 PWWP2B PXK PXN PYCR2 PYGO2 RAB11FIP2 RAB35 RABL6 RACK1 RAD1 RAD18 RAD21 RAD51 RAD52 RAF1 RAN RANBP1 RANBP9 RAPGEF1 RAPGEF6 RARA RARG RARS1 RASA1 RASAL1 RASGRP1 RASSF1 RASSF7 RB1 RBBP5 RBM15B RBM17 RBM6 RCAN3 RCBTB2 RCC1 RCC2 RDX RELA RELB REXO2 REXO4 RFC3 RFC4 RFC5 RFLNB RFTN1 RGCC RGS14 RGS6 RHNO1 RHOA RHPN1 RIC8A RIF1 RIPK2 RNF168 RNF2 RNF4 ROCK2 RPA1 RPA2 RPA3 RPAP2 RPGRIP1 RPL11 RPL13 RPL13A RPL18 RPL19 RPL22 RPL26L1 RPL28 RPL5 RPL8 RPS11 RPS12 RPS23 RPS25 RPS6KA1 RPS6KA2 RPS6KA5 RPS9 RRM2B RSPH9 RTEL1 RUNX1T1 RUNX3 RWDD1 RXRA S100A10 SALL3 SAP30BP SAR1B SATB1 SCRIB SCYL1 SDF2L1 SDF4 SDHC SEC13 SECISBP2L SERINC1 SERPINB8 SETD2 SETDB1 SETX SF3B4 SFN SFPQ SFXN1 SFXN3 SH2D4A SH3BP5 SH3GL1 SHANK3 SHARPIN SHC1 SHPRH SIK2 SIPA1L1 SIRT6 SIRT7 SKI SKIC3 SKP1 SKP2 SLA SLAMF1 SLC12A2 SLC22A3 SLC25A1 SLC25A10 SLC25A24 SLC25A34 SLC29A1 SLC37A1 SLC9D1 SMAD2 SMAD3 SMAD4 SMAD7 SMAD9 SMARCAD1 SMARCC1 SMARCE1 SMC1B SMC3 SMN1 SMYD2 SMYD3 SNAI3 SNRK SNRPE SNW1 SOCS6 SORBS3 SOS1 SOX2 SOX5 SOX8 SP100 SPATA2L SPEN SPMIP5 SPP1 SPSB1 SQOR SQSTM1 SRCAP SREBF2 SREK1 SRGAP3 SRRM1 SRSF10 SRSF4 SRSF5 SRSF9 SSU72 STAM2 STAP2 STAT3 STAT5A STAT5B STK11 STK25 STMN1 STRN4 STUB1 SUCLA2 SUMO2 SUN1 SUPT16H SYNCRIP SYVN1 TAB2 TACC2 TAGLN TAL1 TALDO1 TARDBP TARS2 TASOR TBC1D22B TBC1D7 TBL1XR1 TBP TBX3 TCERG1 TCF12 TCF25 TCF3 TCP1 TCTN2 TENM2 TES TFAP2A TFCP2 TFDP1 TFEC TGIF1 THOC7 THOP1 THRAP3 TIAL1 TJP1 TK1 TLR3 TLX3 TMA16 TMED8 TMEM67 TMF1 TNFAIP3 TNFRSF10B TNFRSF10C TNFRSF1B TNNT1 TOLLIP TOMM20 TOP2A TOP2B TOR1AIP1 TP53 TP63 TP73 TPT1 TPX2 TRAF2 TRAF3 TRAF4 TRAP1 TRAPPC3 TRIB1 TRIM33 TRIP11 TRIP12 TRNT1 TRPV3 TSC1 TSR1 TSSK4 TTBK2 TTC1 TTC12 TTF2 TUBB2A TUBD1 TUBGCP2 TUBGCP4 TUBGCP6 TXNDC5 TXNL4A TYW2 TYW3 U2AF2 UBA3 UBASH3B UBC UBE2E2 UBE2I UBE2T UBE3A UBQLN4 UBR4 UBR5 UBTF UBXN10 UFSP2 ULK1 UNC45A UNK USP2 USP37 USP4 UVSSA VAMP3 VAV2 VDAC1 VEGFC VHL VPS13D VPS26B VPS39 VPS52 VRK3 WDR11 WDR5 WDR6 WDR82 WDTC1 WNK1 WNK4 WNT2B WRAP73 WRNIP1 XBP1 XPC XRCC2 XRCC3 YLPM1 YTHDF1 YTHDF2 YWHAE YWHAZ ZBED4 ZBTB16 ZBTB17 ZBTB2 ZBTB48 ZC3H13 ZDHHC18 ZFP36L1 ZFP62 ZFPM1 ZFYVE1 ZMAT3 ZMYM2 ZMYM4 ZMYND11 ZNF197 ZNF326 ZNF35 ZNF410 ZNF572 ZNHIT2 ZSCAN5A ZW10
Column: MOL2-11-1459-s003.xlsx-Total_drivers-Unnamed_1
Caption: are shown in Fig. 2A, and drivers for each cancer are listed in Table **S3**  Table S3. Drivers in each cancer  Click here for additional data file

Genes (36): ARNT BCL2L1 CCT2 CEBPA EGFR EIF3H ERBB2 EXO1 FAM91A1 GRB7 KAT6A KRAS LANCL2 LIFR MED30 MYC NPLOC4 NSMCE2 PDCD6 PDS5B POU5F1B PRPF3 PSMD4 PTK2 PUF60 PYGO2 RAD21 RPL26L1 SETDB1 SOX2 SUMO2 TARS2 TOMM20 TPX2 TRIB1 UNK
Column: MOL2-11-1459-s004.xlsx-Table_S4C-Unnamed_2
Caption: (2014). Information regarding the drivers shared by different cancer types is presented in Table **S4**  Table S4. (A) The hypergeometric test P‐values for overlapping between cancer types. (B) The number of overlapping drivers between cancer types. (C) Information on drivers amplified in at least two cancer types. (D) Information of drivers deleted in at least two cancer types  Click here for additional data file

Genes (150): ACSL1 ACVR2A AGAP1 AHSA1 AKT1 ALDH6A1 ALKBH1 APPL1 ARCN1 ARHGEF3 ARID1A ATAD3A ATM ATP13A2 ATP6V1D ATRIP BAG5 BICRA BRCA1 BRD1 BRD3 BUB3 CACNA2D2 CAPN7 CASP9 CBL CCAR2 CCNT2 CD3E CD3G CDC42 CDKN2A CDKN2B CEP164 CEP43 CREBBP CRK CSF1 CTBP1 CUL3 DAPK3 DDOST DEAF1 DVL1 EFTUD2 EIF2S1 ELL2 ERBIN ERRFI1 FANCD2 FGF9 FLT3LG FOXP1 FYRD1 GNA11 GNB1 GNL3 GOLGA5 GPALPP1 H2AX HDAC2 HDAC4 HERC2 HMGN2 HP1BP3 HRAS ITPR1 JDP2 KDM1A KMT2A LATS2 MAD2L2 MAP1B MAPK11 MBP MED6 MITF MKI67 MRTO4 MTOR MYO1C NFATC1 NOC2L NOL9 NOP16 NUCLEOLIN NUDC OIP5 PARK7 PASK PBRM1 PDLIM2 PER2 PER3 PHLDB1 PIK3CD PIK3R1 PINK1 PNRC2 POU2AF1 PPARA PPARG PPP2R1B PPP5C PRKCZ PRPF8 PSPC1 PTEN PTPRG RACK1 RAD51 RAPGEF1 RASSF1 RB1 RCC2 RPA1 RPL11 RPL13 RPL22 RPS6KA1 RPS6KA5 SATB1 SHANK3 SKI SMAD4 SMARCC1 SMC3 SNW1 SORBS3 SPEN SRRM1 STAT3 TAB2 TAGLN TARDBP THOP1 TJP1 TLR3 TNFRSF10B TRIM33 TRIP11 TUBGCP2 TUBGCP6 TXNL4A UVSSA ZBTB48 ZC3H13 ZDHHC18 ZMYM2 ZW10
Column: MOL2-11-1459-s004.xlsx-Table_S4D-Unnamed_2

Paper: PMC5623819
